Gene lists read by software from the paper's tables and supplementary files (Rummagene). Names were converted to human gene symbols, whatever the organism studied; row order is not kept.

Genes (14): ADGRD1 ANKRD10 ARID5B CCR10 CDR2 CLN6 GABRG1 GRIK4 MATN4 PLSCR1 PM20D1 PRR5 PTPRN2 RASA3
Column: JAH3-14-e034033.nxml-Table_2-Gene_s

Paper: PMC12054445
